Paper: PMC8991965
Gene lists read by software from the paper's tables and supplementary files (Rummagene). Names were converted to human gene symbols, whatever the organism studied; row order is not kept.

Column: 13058_2022_1520_MOESM1_ESM.docx-0-List_of_primers_used_in_this_study
Caption: Total RNA from MCF7 cells stably expressing control non-targeted shRNA or SETDB**1**  Additional file 1. List of primer sequences
Genes (16): CCNA1, E2F1, EGR3, FGFBP2, FOXC1, GAPDH, GREB1, IGF1R, MYC, PDZK1, PGR, RET, S100A9, SERPINA1, TFAP2C, TFF1
